Paper: PMC5006166 (part 16 of 26)
Source: Rummagene, which extracts columns of genes from supplementary tables. Genes are given as human symbols even where the study used another organism, and not in the table's order.

Column: srep32404-s2.csv--gene_17
Caption: Supplementary Information
Genes (2414): AADAC, ABCA1, ABCA12, ABCA13, ABCA4, ABCA7, ABCB5, ABCC1, ABCC5, ABCC6, ABCC9, ABCG2, ABHD16A, ABHD17C, ABI3BP, ABLIM1, ABLIM3, ABO, ABRAXAS2, ABTB2, ACAN, ACBD6, ACKR1, ACO1, ACOXL, ACSM1, ACSS1, ACTN4, ACVR1, ADA2, ADAD1, ADAM10, ADAM12, ADAM19, ADAM22, ADAM23, ADAM28, ADAM32, ADAMTS16, ADAMTS17, ADAMTS18, ADAMTS5, ADAMTS6, ADAMTSL1, ADAMTSL3, ADARB1, ADCY10, ADCY3, ADCY8, ADCY9, ADD2, ADGRD1, ADGRE1, ADGRF1, ADGRF5, ADGRG6, ADGRL2, ADGRL3, ADPRS, ADRA1B, ADRA1D, AEBP1, AFAP1, AFF1, AFF3, AFG2B, AGBL1, AGBL3, AGBL4, AGER, AGPAT1, AGTR1, AGTR2, AHCYL2, AHRR, AIF1, AIFM2, AIG1, AJAP1, AK5, AKAP1, AKAP12, AKAP13, AKAP19, AKAP7, AKAP9, AKNAD1, AKR1C3, ALCAM, ALDH1A2, ALDH1L1, ALDH2, ALDH9A1, ALG14, ALG6, ALG8, ALOX15, ALPK1, ALPL, ALX4, ANGPT1, ANK1, ANK2, ANK3, ANKLE1, ANKRD11, ANKRD12, ANKRD17, ANKRD22, ANKRD26, ANKRD44, ANKRD6, ANKS1B, ANO2, ANO3, ANO4, ANPEP, ANXA4, ANXA5, ANXA6, ANXA9, AOAH, AOX1, AP1G1, AP1S3, APBB1IP, APCDD1, APEH, APLP2, APOBEC3H, APOBEC4, APOLD1, APOM, APTX, AQR, ARAP2, ARB2A, ARG1, ARHGAP10, ARHGAP11B, ARHGAP15, ARHGAP20, ARHGAP24, ARHGAP26, ARHGAP35, ARHGAP42, ARHGEF10, ARHGEF18, ARHGEF28, ARHGEF3, ARID1B, ARID3A, ARID5B, ARK2C, ARL15, ARL8B, ARMC9, ARMH4, ARNT2, ARPC5, ARVCF, ASCC2, ASIC2, ASPA, ASPH, ASTN1, ASTN2, ATCAY, ATE1, ATF6, ATF6B, ATF7, ATG5, ATL1, ATM, ATOH7, ATP10A, ATP10B, ATP13A4, ATP2C2, ATP6V0A4, ATP6V1B1, ATP6V1C2, ATP8A1, ATP8A2, ATP8B1, ATP9A, ATXN1, ATXN2, ATXN2L, AUH, AVEN, AVL9, B3GAT2, B4GALNT3, BABAM1, BABAM2, BACE2, BACH1, BACH2, BAG6, BAIAP2, BAIAP2L1, BANK1, BANP, BARX1, BARX2, BAZ1A, BAZ1B, BAZ2B, BBOX1, BBS5, BBS9, BCAP29, BCAR1, BCAS1, BCAS3, BCAT1, BCHE, BCL11A, BCL11B, BCL2, BCL2L11, BCO2, BCR, BDNF, BEAN1, BEND5, BEND7, BFSP2, BID, BIN1, BIN2, BIVM, BLK, BLTP1, BLTP3A, BMAL1, BMAL2, BMP6, BMPER, BNC2, BORCS7, BORCS8, BPIFA1, BPIFA3, BPIFC, BRAP, BRD1, BRD2, BRINP2, BRINP3, BRIP1, BSG, BSN, BTBD10, BTBD9, BTN2A1, BTN3A2, BTNL2, BTRC, C12orf42, C12orf75, C14orf132, C14orf39, C17orf78, C1QTNF6, C1QTNF7, C1orf159, C1orf174, C22orf31, C2CD2, C6orf47, C6orf58, C7, C8B, C8orf34, CA10, CAB39L, CABS1, CACNA1A, CACNA1C, CACNA1E, CACNA1I, CACNA2D1, CACNA2D2, CACNA2D3, CACNA2D4, CACNB1, CACNB2, CACNB4, CADM1, CADM2, CADM3, CADPS, CADPS2, CALCR, CALD1, CALHM4, CALN1, CAMK1D, CAMK1G, CAMK2D, CAMK4, CAMKK1, CAMKMT, CAMSAP1, CAMSAP2, CAMTA1, CANX, CAPN14, CAPN2, CAPN7, CAPSL, CARD9, CARMIL1, CASP8, CASP8AP2, CASQ2, CAST, CASZ1, CATSPERB, CAV2, CBX7, CCDC102A, CCDC146, CCDC148, CCDC170, CCDC3, CCDC33, CCDC38, CCDC62, CCDC63, CCDC68, CCDC69, CCDC81, CCDC83, CCDC91, CCHCR1, CCM2, CCND1, CCND3, CCNJL, CCNY, CCR2, CD163, CD163L1, CD200, CD226, CD247, CD276, CD2AP, CD3E, CD44, CD53, CD55, CD6, CD74, CD80, CDC37, CDC42, CDC42BPB, CDC42BPG, CDC42SE1, CDCA7L, CDCP1, CDH10, CDH12, CDH13, CDH15, CDH2, CDH23, CDH26, CDH4, CDH5, CDH6, CDH8, CDH9, CDK10, CDK12, CDK14, CDK5RAP1, CDK5RAP2, CDK6, CDK8, CDKAL1, CDKN1B, CDKN2A, CDKN2B, CDSN, CDYL, CEACAM20, CELA1, CELF2, CELSR1, CEMIP, CEMIP2, CENPP, CENPQ, CEP112, CEP152, CEP57L1, CEP89, CERS6, CES1, CES5A, CETP, CFAP43, CFAP47, CFAP58, CFAP65, CFAP77, CFDP1, CFH, CFHR3, CFTR, CHD6, CHEK2, CHN1, CHN2, CHRM2, CHRM5, CHRNA1, CHRNA3, CHRNA5, CHRNA6, CHRNG, CHST11, CHST15, CHST3, CIITA, CILK1, CILP, CILP2, CISD1, CKAP5, CKM, CLASP2, CLCA1, CLCN6, CLDN10, CLDN14, CLEC12B, CLEC16A, CLEC4M, CLINT1, CLPTM1L, CLSTN2, CLTCL1, CLU, CLYBL, CMIP, CMTM7, CMTM8, CMTR1, CNDP1, CNDP2, CNGB3, CNNM2, CNOT1, CNOT2, CNTN1, CNTN4, CNTN5, CNTN6, CNTNAP2, CNTNAP4, CNTNAP5, COA8, COG3, COG5, COL11A2, COL12A1, COL13A1, COL14A1, COL17A1, COL18A1, COL19A1, COL1A2, COL23A1, COL25A1, COL26A1, COL2A1, COL4A1, COL4A2, COL4A3, COL4A4, COL5A1, COL8A2, COL9A3, COLEC12, COMMD1, COMMD10, CORO7, COTL1, COX7B2, CPB1, CPEB4, CPLX2, CPM, CPN1, CPN2, CPNE4, CPNE7, CPNE9, CPS1, CPT1A, CPVL, CRACR2A, CRB1, CREB3L2, CREB5, CREBL2, CRHR1, CRISPLD1, CRMP1, CRP, CRTC1, CRTC3, CRX, CRYAA, CRYL1, CSF1R, CSGALNACT1, CSMD2, CSMD3, CSNK2A1, CSRNP3, CSRP1, CST2, CSTA, CT83, CTIF, CTLA4, CTNNA2, CTNNA3, CTNND2, CTU2, CUBN, CUL9, CUX1, CWH43, CXADR, CYB5A, CYB5B, CYP27C1, CYP2C19, CYP2C8, CYP4F22, CYP4F8, CYP7B1, CYRIB, CYTH1, DAAM1, DAB1, DAB2, DACH1, DAGLA, DAP, DAPK1, DARS1, DBN1, DBNDD1, DBNL, DCAKD, DCBLD1, DCC, DCDC1, DCDC2, DCHS1, DCHS2, DCLK1, DCLK2, DCLK3, DCP1B, DCST1, DCSTAMP, DCT, DCUN1D5, DDR1, DDX39B, DEF8, DEFB125, DENND10, DENND1A, DENND1B, DENND2A, DENND3, DENND4A, DERA, DGKH, DGKQ, DHODH, DHRS3, DHX16, DIDO1, DIO1, DIP2C, DKK3, DLC1, DLG2, DLGAP1, DMD, DMPK, DMRT1, DNAAF10, DNAAF9, DNAH10, DNAH11, DNAH3, DNAH8, DNAH9, DNAJC24, DNAJC6, DNASE2B, DNER, DNM3, DNMBP, DNMT3B, DNTTIP1, DOCK1, DOCK2, DOCK3, DOCK4, DOCK5, DOCK7, DOCK8, DOK6, DOT1L, DPEP1, DPF3, DPH2, DPP10, DPP8, DPY30, DPYD, DPYSL2, DRAM1, DRC4, DRD2, DRGX, DROSHA, DSCAM, DSCAML1, DSE, DSTYK, DTHD1, DTNB, DTWD2, DTX4, DUS4L, DUSP14, DUSP16, DUXA, DYM, DYNC2H1, DYSF, DZANK1, E2F3, EBF3, EBF4, ECI2, EED, EEPD1, EFCAB11, EFCAB14, EFCAB6, EFEMP1, EFHC2, EGFLAM, EHMT1, EHMT2, EIF2AK1, EIF2S1, EIF3A, EIF3F, EIF3K, EIF3L, ELAVL4, ELF1, ELL, ELMO1, ELP1, EMC8, EMILIN2, EML2, EML6, ENAH, ENPEP, ENPP3, EPHA5, EPO, EPSTI1, ERAP2, ERBB3, ERBB4, ERC2, ERCC4, ERCC5, ERG, ERGIC1, ERICH1, ERICH3, ERO1A, ERO1B, ERP44, ESPL1, ESR1, ESRRG, ETFB, ETS1, EVA1C, EXOC1, EXOC4, EXOSC2, EXT1, EYA1, EYA2, EYA4, EYS, F13A1, F2, FA2H, FAM110B, FAM124B, FAM133A, FAM149A, FAM171A1, FAM184B, FAM217A, FAM227B, FAM234A, FAM3C, FAM53B, FAM78B, FANCA, FARP1, FARS2, FARSA, FASTKD2, FAT1, FAT3, FAT4, FBLIM1, FBLN1, FBLN2, FBXL17, FBXL20, FBXL22, FBXL7, FBXO11, FBXO15, FBXO21, FBXO38, FBXO42, FBXW11, FCER1A, FCGR2A, FDFT1, FECH, FEN1, FERRY3, FGD5, FGD6, FGF10, FGF12, FGF13, FGF14, FGG, FGGY, FHIT, FHOD3, FKBP6, FKTN, FLACC1, FLNB, FLOT1, FLT1, FMN1, FMN2, FMNL2, FN1, FNBP1L, FNDC3B, FNDC8, FOCAD, FOLR1, FOS, FOXE1, FOXK1, FOXN3, FOXO3, FOXP1, FOXP2, FRA10AC1, FREM1, FREM2, FRMD3, FRMD4A, FRMD6, FRMD7, FRMPD4, FRY, FSTL4, FUBP3, FUT2, FUT7, FXN, FXYD1, FXYD3, G6PD, GABBR1, GABBR2, GABRB1, GABRB2, GABRB3, GABRG3, GABRP, GADL1, GAL, GALNT10, GALNT13, GALNT14, GALNT17, GALNT18, GALNT5, GALNTL5, GALP, GARIN2, GATA3, GATAD2A, GBE1, GDF5, GEMIN7, GET1, GFAP, GFM1, GFOD1, GFRA3, GGT1, GIGYF1, GJB2, GLI2, GLIPR2, GLIS2, GLIS3, GLT8D1, GLT8D2, GMDS, GNA12, GNA14, GNA15, GNAI1, GNAO1, GNAS, GNG4, GNG7, GNPTAB, GOLGA1, GOLGA3, GOLGA8H, GOLGB1, GP6, GPA33, GPALPP1, GPANK1, GPATCH1, GPC5, GPC6, GPLD1, GPM6A, GPR137C, GPR149, GPR156, GPR158, GPR160, GPR176, GPR183, GPR19, GPR35, GPR65, GPR88, GPSM3, GRAMD1B, GRB10, GREB1, GRIA4, GRID1, GRID2, GRIK1, GRIK2, GRIK4, GRIN2A, GRIN2B, GRIN3A, GRIP1, GRK4, GRK5, GRM1, GRM4, GRM5, GRM7, GRM8, GRXCR1, GSAP, GSDMA, GSDMB, GSDME, GSG1, GSTA4, GSTM1, GTF2F1, GTF2H1, GTF2H4, GUCY1A1, GUCY1A2, HAL, HAO1, HBB, HBG1, HBZ, HCFC2, HDAC4, HDAC5, HDAC9, HECW1, HEPHL1, HFE, HHLA2, HIBADH, HIC2, HIF1AN, HIF3A, HINT3, HIP1, HIRA, HIVEP3, HK2, HKDC1, HLA-C, HLA-DOB, HLA-DPA1, HLA-DPB1, HLA-DQA2, HLA-DQB2, HLA-DRA, HLTF, HMCN1, HMCN2, HNF1A, HNF1B, HNF4G, HORMAD2, HOXC4, HPR, HPSE, HPSE2, HROB, HS3ST3A1, HSD11B1, HSD17B12, HSDL2, HSF2, HSPA14, HSPA1B, HSPA1L, HSPB8, HSPE1-MOB4, HTR1E, HTR7, HUNK, HYCC1, HYDIN, HYKK, IBSP, ICAM3, ICAM5, IDUA, IFIT1B, IFNGR1, IFNL3, IFNLR1, IFRD1, IFT74, IFT80, IGF2BP1, IGF2BP2, IGF2R, IGLL1, IGSF21, IKZF2, IKZF3, IL10, IL10RB, IL12B, IL12RB2, IL17F, IL17RA, IL17RC, IL17RD, IL17REL, IL18, IL18R1, IL1RAP, IL21R, IL26, IL2RB, IL33, IL33R, IL38, IL40, IL5RA, IL6R, IL7R, ILDR1, ILF2, ILF3, IMPG2, INAVA, INO80, INPP4B, INPP5B, INSIG2, INSR, INTS11, INTS13, INTS2, IP6K3, IPCEF1, IPMK, IPO11, IPO8, IQGAP2, IQSEC1, IRAG1, IRAG2, IREB2, IRF5, IRS1, ISG20, ITFG1, ITGA4, ITGA8, ITGAM, ITGAX, ITGB8, ITIH1, ITIH5, ITPA, ITPK1, ITPKB, ITPR1, ITPR3, ITPRID1, ITPRID2, IZUMO1, JAG1, JAKMIP1, JAKMIP3, JAML, JARID2, JAZF1, JMJD4, JPH1, JPH3, KALRN, KANK1, KANSL1L, KAT2B, KAZN, KBTBD12, KCNAB1, KCNB1, KCND2, KCND3, KCNG2, KCNH1, KCNH8, KCNIP4, KCNJ6, KCNK10, KCNK12, KCNK17, KCNK2, KCNMA1, KCNMB3, KCNN3, KCNQ1, KCNQ3, KCNQ5, KCNT2, KCNU1, KCTD10, KCTD16, KDM1A, KDM3A, KHDRBS2, KIAA0319L, KIAA1217, KIAA1549L, KIAA1671, KIAA1958, KIF13B, KIF16B, KIF20B, KIF26B, KIF6, KIFC3, KIRREL1, KIRREL3, KITLG, KIZ, KLF12, KLF5, KLHL22, KLHL32, KLHL33, KMT5C, KPNA5, KRT1, KRT33A, KRT73, KYNU, L3MBTL4, LACTB2, LAMB1, LAMC2, LAMC3, LARGE2, LARP6, LARS2, LCOR, LCT, LDLRAD4, LEF1, LEKR1, LEMD2, LEPROTL1, LGALS13, LGMN, LGR4, LHFPL2, LHFPL3, LHFPL5, LHFPL6, LHX6, LIFR, LILRB4, LIMCH1, LIMS1, LIN28A, LIN7C, LINGO2, LIPC, LLGL1, LMBRD2, LMNTD1, LMTK1, LNX1, LNX2, LOXHD1, LOXL1, LPCAT1, LPIN2, LPP, LPXN, LRIG1, LRMDA, LRP1, LRP1B, LRP2, LRP5, LRRC2, LRRC20, LRRC31, LRRC34, LRRC4C, LRRC7, LRRIQ4, LSM11, LSM4, LSP1, LSS, LST1, LTA, LTA4H, LTBP1, LTBP2, LTC4S, LUC7L, LUZP1, LXN, LY6K, LYN, LYST, LZTR1, LZTS2, MACF1, MAD1L1, MAGI1, MAGI2, MAGOH, MAK, MAML1, MAML2, MAMLD1, MAN1C1, MAP2K5, MAP3K13, MAP3K19, MAP3K5, MAP3K7, MAP3K8, MAP4K4, MAPK10, MAPK4, MAPKAP1, MAPT, MARK3, MARK4, MATN2, MBTPS2, MC1R, MCAT, MCC, MCF2L, MCHR2, MCM3AP, MCM5, MCPH1, MCTP1, MCTP2, MDGA2, ME2, MEAF6, MECOM, MED24, MED27, MEF2C, MEF2D, MEGF11, MEGF9, MEOX2, METTL24, METTL2A, MEX3C, MFHAS1, MFN2, MGAT5, MGAT5B, MGST2, MGST3, MIA2, MIA3, MICAL2, MICAL3, MIIP, MINDY4, MIS18BP1, MKKS, MKX, MLLT3, MMAB, MMP17, MMP25, MMP26, MMS22L, MN1, MOB3B, MOB4, MOGAT1, MORC1, MPP4, MPP7, MPPED2, MPRIP, MRAS, MRPL37, MRPL4, MRPL43, MRPL47, MRPL48, MRRF, MS4A6A, MSH2, MSH3, MSH5, MSI2, MSRA, MSRB3, MST1, MTAP, MTCL1, MTDH, MTG1, MTHFD2L, MTMR3, MTURN, MTUS1, MTUS2, MTX1, MUC16, MUC21, MUCL3, MUSK, MVB12B, MVK, MX2, MXI1, MXRA7, MYB, MYEF2, MYH14, MYH6, MYH7B, MYH9, MYLK, MYLK4, MYNN, MYO15A, MYO16, MYO19, MYO1D, MYO3B, MYO5A, MYO5B, MYOF, MYOM2, MYPN, MYRIP, MYT1, NAA60, NAALADL2, NACA2, NACC2, NALCN, NALF1, NAP1L4, NAT8, NAV2, NAV3, NBAS, NBEA, NCAM2, NCAPH2, NCOA1, NCOA6, NCOA7, NCOR2, NCR3, NDC80, NDFIP1, NDP, NDST1, NDST4, NDUFA13, NDUFB6, NDUFB9, NDUFS4, NEDD4, NEDD4L, NEDD9, NELFE, NELL1, NETO1, NF1, NFASC, NFATC2, NFIB, NFIC, NFKB1, NFKBIL1, NFRKB, NGF, NHS, NIBAN1, NID1, NIN, NIPA1, NIPBL, NKAIN2, NKAIN3, NKX2-3, NLGN1, NLGN4X, NLRC4, NLRC5, NLRP1, NLRP11, NLRP13, NLRP4, NLRP9, NMNAT2, NMT1, NOC3L, NOD2, NOL4, NOS1, NOX4, NPAS2, NPAS3, NPLOC4, NPRL3, NPSR1, NR5A2, NRG1, NRG3, NRG4, NRIP1, NRP2, NRXN2, NRXN3, NSD1, NSF, NT5DC1, NTM, NTMT1, NTN1, NTNG1, NTNG2, NTRK2, NTRK3, NUDCD1, NUDT17, NUDT8, NUGGC, NUP205, NUP210, NUP35, NUP37, NUP58, NUP62, NVL, NWD2, NXPE1, NXPE4, NXPH1, NXPH2, OARD1, OAS3, OBP2A, OLA1, OLFM3, OLFML2B, ONECUT3, OPCML, OPRM1, OPTN, OR2L13, OR51B2, OR51B5, OR51B6, OR51E2, OR51F1, OR51I1, OR52I2, OR8A1, OR9Q1, OSBP2, OSBPL10, OSBPL1A, OSBPL3, OSBPL5, OSBPL8, OSGIN1, OSM, OSMR, OSTM1, OTOG, OTOGL, OTUD3, OTUD7A, OXR1, P2RX7, P2RY12, P2RY2, P3H2, PAAF1, PACRG, PAG1, PALD1, PALM2AKAP2, PALS1, PANK1, PANX1, PAPPA, PAPSS1, PARD3, PARD3B, PARP1, PARVA, PATJ, PAX5, PAX8, PBX1, PBX2, PC, PCCA, PCDH11X, PCDH15, PCDH7, PCDH9, PCIF1, PCMTD1, PCNP, PCSK2, PCSK5, PCSK6, PDE10A, PDE11A, PDE1C, PDE3A, PDE4A, PDE4B, PDE4D, PDE6C, PDE7A, PDE7B, PDE8A, PDGFD, PDGFRL, PDILT, PDSS1, PDZRN3, PEBP4, PEPD, PEX14, PEX5L, PFKP, PGBD1, PGLYRP3, PGR, PHACTR1, PHACTR3, PHEX, PHF2, PHF20, PHRF1, PIAS2, PIEZO2, PIGN, PIGQ, PIGU, PIK3AP1, PIK3CB, PIK3CG, PIP5K1B, PITPNC1, PITRM1, PIWIL4, PKD2, PKD2L1, PKIA, PKNOX2, PLA2G3, PLA2G4C, PLA2G4F, PLA2G6, PLAGL1, PLB1, PLCB1, PLCE1, PLCG2, PLCL1, PLCL2, PLCXD3, PLEKHA7, PLEKHD1, PLEKHG1, PLEKHM1, PLEKHM3, PLK3, PLOD1, PLPP3, PLPPR1, PLS1, PLS3, PLXDC2, PLXNA2, PLXNA4, PMEPA1, PNKD, PNO1, PNPLA5, PNPLA6, POC1B, PODN, PODXL, POLE, POLI, POLQ, POLR1D, POLR1H, POLR3C, POP4, POPDC1, POU2F1, POU2F3, POU5F1, PPA2, PPAN, PPARA, PPARD, PPARGC1A, PPCDC, PPFIBP1, PPHLN1, PPIH, PPIL2, PPM1H, PPP1R12B, PPP1R18, PPP1R9B, PPP2R2B, PPP4R3A, PPT1, PPT2, PRAMEF12, PRB2, PRCP, PRDM10, PRDM11, PRDM14, PRDM15, PRDM7, PREX1, PREX2, PRICKLE1, PRICKLE2, PRIM2, PRKAG2, PRKAR2B, PRKCA, PRKCB, PRKCE, PRKCH, PRKCQ, PRKN, PRL, PRMT1, PRMT7, PRMT8, PRNP, PRPF18, PRR5, PRR5L, PRRC2A, PRUNE1, PSAT1, PSCA, PSMB4, PSMD3, PSORS1C1, PSORS1C2, PTCH2, PTCHD1, PTGER3, PTGES, PTGFR, PTGIR, PTGS2, PTHLH, PTK7, PTPDC1, PTPN14, PTPN9, PTPRC, PTPRE, PTPRG, PTPRJ, PTPRM, PTPRN2, PTPRR, PTPRS, PTPRT, PUM1, PVALEF, PXDNL, PXMP4, PYGL, PYROXD2, QSER1, QTGAL, RAB10, RAB14, RAB20, RAB3C, RAB40C, RAB4B, RAB5A, RAB6B, RABGAP1L, RAC2, RAD21, RAD51B, RAI14, RALY, RAMP1, RANBP1, RANBP17, RANBP3L, RAP1GAP2, RAPGEF1, RARB, RARS1, RASAL2, RASGEF1C, RASGRF1, RASGRF2, RASGRP3, RASL10B, RASSF5, RAVER1, RBFOX1, RBFOX2, RBL2, RBM26, RBMS3, RBP1, RCAN2, RCL1, RCVRN, RDH5, RECQL, RELA, RELCH, RELN, REPS2, RERE, RERG, RFC2, RFT1, RFTN1, RFX3, RGMA, RGS12, RGS14, RGS5, RGS6, RGS7, RHBDL1, RHD, RHOG, RHPN2, RIC8B, RIIAD1, RIMS1, RIN3, RIPK4, RIT1, RIT2, RMDN2, RNF115, RNF149, RNF150, RNF181, RNF182, RNF220, RNF39, RNF43, RNF5, RNF7, RNGTT, RNLS, ROBO1, ROBO2, ROR1, ROR2, RORA, RORB, RORC, RPA3, RPE65, RPRD2, RPS11, RPS6KA2, RPS6KA5, RPTOR, RRM1, RSBN1, RSPH1, RSPH4A, RSRP1, RTEL1, RTF2, RTP3, RUBCN, RUNDC3B, RUNX1, RUNX2, RWDD1, RXFP2, RXRB, RYR2, RYR3, S1PR2, SAFB2, SAMD12, SAMD14, SAMD4A, SAMD9L, SAMM50, SAR1A, SASH1, SATB1, SATB2, SAXO1, SBF1, SBF2, SCAI, SCAND3, SCAPER, SCCPDH, SCD5, SCFD2, SCG3, SCGB1A1, SCGB1D2, SCHIP1, SCLT1, SCML4, SCN2B, SCN3A, SCN7A, SCN8A, SCTR, SCUBE1, SDC2, SDK1, SDK2, SEC13, SEC14L5, SEL1L3, SELENOW, SEMA3A, SEMA3C, SEMA3E, SEMA4G, SEMA5A, SEMA6B, SERAC1, SERGEF, SERINC5, SERPINA1, SERPINB5, SERPINE3, SERPING1, SETBP1, SEZ6L, SEZ6L2, SF3B1, SFMBT1, SFSWAP, SFTA2, SGCG, SGCZ, SGK1, SGMS1, SGSH, SGSM1, SH2B3, SH3BP5, SH3GL2, SH3RF1, SH3TC1, SHANK2, SHC4, SHISA6, SHISAL1, SHKBP1, SHQ1, SHROOM3, SIM1, SIPA1L1, SIPA1L3, SIRPA, SIRT4, SIX6, SKAP1, SKIC2, SKIL, SLC10A7, SLC12A8, SLC12A9, SLC13A3, SLC14A1, SLC14A2, SLC15A1, SLC15A4, SLC17A3, SLC17A5, SLC17A8, SLC18A2, SLC19A3, SLC1A2, SLC22A1, SLC22A12, SLC22A2, SLC22A3, SLC24A2, SLC24A3, SLC24A5, SLC25A37, SLC25A43, SLC26A3, SLC26A5, SLC26A9, SLC29A3, SLC2A11, SLC2A13, SLC2A9, SLC30A8, SLC34A1, SLC35D2, SLC35F1, SLC35F3, SLC35F4, SLC36A4, SLC38A7, SLC39A1, SLC39A11, SLC39A8, SLC45A2, SLC47A1, SLC4A4, SLC4A5, SLC5A11, SLC5A12, SLC67A1, SLC6A13, SLC6A17, SLC6A19, SLC6A20, SLC6A5, SLC7A8, SLC8A1, SLC8A3, SLC9A1, SLC9A4, SLC9A9, SLCO5A1, SLF2, SLIT1, SLIT2, SLIT3, SLX4, SMAD3, SMAD7, SMAP2, SMARCA2, SMC6, SMG6, SMIM8, SMOC1, SMTN, SMU1, SMURF2, SMYD2, SMYD3, SNAP47, SND1, SNRNP48, SNRPC, SNRPD3, SNTA1, SNTB1, SNTG1, SNX13, SNX27, SNX29, SNX6, SNX9, SOAT1, SORBS1, SORBS2, SORCS1, SORCS2, SORCS3, SORL1, SOX17, SOX5, SOX6, SP100, SPAG16, SPARCL1, SPAST, SPATA2L, SPATA31E1, SPATA33, SPATA6L, SPEN, SPHKAP, SPINK8, SPINT1, SPIRE1, SPMIP2, SPOCK3, SPON1, SPRED3, SPSB1, SPSB4, SPTA1, SPTBN4, SPTBN5, SQOR, SRBD1, SRCIN1, SRD5A2, SRFBP1, SRGAP1, SRP72, SRPK1, SRRM4, ST18, ST6GALNAC3, ST8SIA6, STAMBPL1, STARD13, STARD3NL, STAT4, STAT5B, STIM1, STIMATE-MUSTN1, STK10, STK11, STK24, STK26, STK3, STK31, STK32A, STK32B, STK32C, STK36, STK38L, STK4, STK40, STMN2, STON2, STOX1, STOX2, STRN4, STXBP5, STXBP6, SUGCT, SULF2, SULT1B1, SULT2B1, SULT4A1, SUMF2, SUN5, SURF4, SUSD4, SUSD5, SUV39H2, SV2B, SV2C, SVEP1, SVIL, SWAP70, SYCE3, SYCP1, SYNDIG1, SYNE1, SYNJ2BP, SYNPO, SYT1, SYT14, SYT17, SYT9, TAB2, TACC1, TACC2, TACC3, TAF15, TAF1B, TAF3, TAF4, TAF5L, TAFA1, TAFA5, TANC1, TANC2, TAP1, TAP2, TBC1D1, TBC1D21, TBC1D22A, TBC1D26, TBC1D2B, TBC1D31, TBC1D5, TBC1D9, TBCA, TBCEL, TBCK, TBX10, TBX2, TBX21, TBXAS1, TCERG1, TCF19, TCF25, TCF3, TCF4, TCF7L1, TCF7L2, TCP11, TDO2, TECPR1, TECRL, TECTB, TEKTL1, TENM1, TENM2, TENM4, TERT, TESK2, TESMIN, TESPA1, TET2, TEX12, TEX36, TFAP2B, TFAP2D, TFB1M, TFDP2, TFF1, TFR2, TFRC, TGFB1, TGFB2, TGFBR2, TGFBR3, THADA, THBD, THOC1, THPO, THRB, THSD7A, TIAM1, TIAM2, TICRR, TIMELESS, TIMM21, TIMM23, TIMP2, TIMP3, TIPARP, TJAP1, TJP2, TLL1, TLR1, TM7SF2, TM9SF4, TMC1, TMC2, TMCO1, TMEM108, TMEM131L, TMEM132B, TMEM132C, TMEM132D, TMEM183A, TMEM201, TMEM213, TMEM233, TMEM248, TMEM254, TMEM258, TMEM263, TMEM39A, TMEM51, TMEM79, TMEM87A, TMPO, TMPRSS15, TMPRSS4, TMTC1, TMTC2, TNFAIP3, TNFRSF11A, TNFRSF11B, TNFRSF13B, TNFRSF19, TNFSF15, TNIK, TNIP1, TNKS, TNNT2, TNNT3, TNPO3, TNR, TNRC6B, TNS1, TNXB, TOMM40, TOP3B, TOPAZ1, TOX2, TP63, TP73, TPPP, TPTE2, TRAM2, TRAPPC11, TRAPPC3, TRAPPC9, TRDMT1, TRDN, TREM1, TRIM10, TRIM33, TRIM39, TRIM41, TRIM46, TRIM9, TRMT2A, TRMT9B, TRPM3, TRPM8, TRPS1, TRRAP, TSBP1, TSHR, TSPAN11, TSPAN14, TSPAN15, TSPAN18, TSPAN9, TSPEAR, TSPYL5, TTC3, TTC6, TTC7A, TTC7B, TTL, TTLL11, TUBD1, TUBGCP3, TUSC3, TXNRD2, TYK2, TYMP, TYR, UBA6, UBASH3B, UBE2D2, UBE2J1, UBE2L3, UBE2Q2, UBE2V1, UBE3C, UBLCP1, UBQLNL, UBXN10, UBXN11, UBXN4, UCK2, UFSP1, UGGT2, UGT1A10, UGT2B7, UGT3A2, UHRF1, UMOD, UMODL1, UNC13C, UNC5C, UNC5D, UNCX, UPB1, UPK1B, UQCC1, UQCC2, URI1, UROC1, USF3, USH2A, USP3, USP40, USP43, USP47, USP53, USP8, UST, UTRN, UTS2B, VANGL1, VARS2, VASH2, VAT1L, VAV1, VAV2, VAV3, VAX2, VDR, VEZT, VIT, VLDLR, VMP1, VOPP1, VPS13B, VPS37A, VRK3, VSIG2, VSTM2A, VSTM4, VTI1A, VWA7, VWA8, WAPL, WASL, WDFY4, WDPCP, WDR12, WDR25, WDR33, WDR37, WDR72, WDR82, WHR1, WHRN, WIPF1, WIPF2, WIPF3, WLS, WNK2, WNT16, WNT3, WNT3A, WNT4, WRN, WSCD2, WWC1, WWOX, XIRP2, XKR4, XKR9, XPO7, XRN1, XYLT1, YBX3, YDJC, YEATS2, YES1, YJEFN3, YRDC, ZAN, ZBP1, ZBTB11, ZBTB20, ZBTB38, ZBTB46, ZBTB7C, ZC3H3, ZC3H7A, ZC3HAV1, ZDHHC17, ZDHHC19, ZDHHC2, ZDHHC6, ZFAT, ZFHX3, ZFP90, ZFP91, ZFPM2, ZFYVE28, ZGPAT, ZHX2, ZKSCAN3, ZMAT4, ZMIZ1, ZMYND11, ZNF112, ZNF165, ZNF207, ZNF229, ZNF276, ZNF282, ZNF300, ZNF311, ZNF318, ZNF365, ZNF366, ZNF385D, ZNF396, ZNF415, ZNF423, ZNF468, ZNF488, ZNF516, ZNF521, ZNF555, ZNF607, ZNF608, ZNF638, ZNF667, ZNF697, ZNF704, ZNF71, ZNF784, ZNF789, ZNF804B, ZNF81, ZNF827, ZNF83, ZNF831, ZNF844, ZRANB3, ZSCAN12, ZSCAN26, ZSCAN31, ZSWIM3, ZWINT
